Paper: PMC10976917
Source: Rummagene, which extracts columns of genes from supplementary tables. Genes are given as human symbols even where the study used another organism, and not in the table's order.

Column: bbae104.nxml-Table_6-Cytokines
Genes (34): CASP8, CCL2, CCL3, CCL4, CCL5, CD80, CD86, CSF2, CXCL1, CXCL10, CXCL11, CXCL8, CXCL9, IFNB1, IFNG, IL10, IL12A, IL12B, IL13, IL15, IL17A, IL18, IL1A, IL1B, IL2, IL2RB, IL2RG, IL4, IL5, IL6, NFKB1, NFKBIA, TNF, TNFRSF1A

Column: bbae104.nxml-Table_6-Cytokines_1
Genes (34): CCL11, CCL19, CCL20, CCL3L3, CD28, CXCL12, CXCL5, CXCL6, FADD, FOS, HLA-DRA, IFNA13, IFNGR1, IFNGR2, IKBKB, IL12RB1, IL12RB2, IL17F, IL18R1, IL1R1, IL21, IL22, IL23A, IL2RA, IL3, IL4R, JAK1, JAK3, MAP3K8, PTGS2, STAT4, TAB2, TAB3, TBK1

Column: bbae104.nxml-Table_6-Cytokines_2
Genes (34): CCL1, CCL17, CCL22, CCR1, CCR2, CCR5, CD4, CD40, CD40LG, CHUK, CXCL13, HLA-DPB1, IKBKG, IL18RAP, IL21R, IL23R, IL5RA, IL6R, IL9, IRAK1, IRAK4, JUN, MAP2K4, MAP2K7, MAP3K7, MAPK9, MYD88, NFATC1, RELA, STAT1, STAT3, STAT5B, STAT6, TRAF6

Column: bbae104.nxml-Table_6-Cytokines_3
Genes (34): CASP1, CCL21, CCL25, CCL28, CCL7, CSF2RB, CTLA4, CX3CL1, CXCR5, FAS, IFNA1, IFNA2, IFNAR1, IFNAR2, IL10RA, IL10RB, IL17D, IL17RC, IL1R2, IL1RN, IL25, IL37, IL6ST, IRAK2, LCK, MAPK14, MAPK8, SQSTM1, STAT5A, TBX21, TGFB1, TLR4, TLR5, ZAP70
